Paper: PMC9886283 (part 221 of 238)
Gene lists read by software from the paper's tables and supplementary files (Rummagene). Names were converted to human gene symbols, whatever the organism studied; row order is not kept.

Column: Table1.XLSX-target_module_dn_symbol-Unnamed_192
Caption: Click here for additional data file
Genes (2455): A2M AADAC AARS1 AASDHPPT ABCB4 ABCB9 ABCC1 ABCC3 ABCC8 ABCC9 ABCD2 ABCD3 ABCF2 ABHD10 ABHD14A ABHD2 ABHD3 ABI1 ABL1 ABR ABRAXAS2 ABT1 ACADSB ACD ACKR4 ACLY ACOT9 ACP1 ACSL3 ACSL6 ACTB ACTN4 ACTR3 ACTR6 ACVRL1 ADA2 ADAM11 ADAM23 ADAM28 ADAM30 ADAMTS1 ADAMTS6 ADAMTS9 ADAT1 ADCK2 ADCY3 ADCY8 ADGRF5 ADGRG2 ADI1 ADIPOQ ADIPOR2 ADISSP ADM2 ADNP2 ADO ADRA2C ADRB1 ADSL ADTRP AEBP1 AFAP1 AFG2B AFG3L2 AGAP1 AGBL5 AGK AGRN AHR AIMP1 AIMP2 AK2 AK5 AKAP1 AKAP7 AKR1A1 AKR7A2 AKTIP ALDH1A1 ALDH3A2 ALDOA ALDOC ALG3 ALG5 ALG6 ALOX5 ALPK1 AMD1 AMIGO2 AMOT AMPD1 AMPD2 ANAPC1 ANAPC13 ANAPC5 ANGPTL4 ANGPTL7 ANK1 ANKEF1 ANKRD12 ANP32A ANP32B ANP32E ANPEP ANXA4 ANXA7 AP2B1 AP2S1 AP5Z1 APBB1 APOBEC3C APOM APPBP2 ARAP1 ARB2A ARF1 ARHGAP25 ARHGAP4 ARHGAP44 ARHGDIB ARID5A ARK2N ARMC8 ARMCX2 ARMCX3 ARMCX4 ARMCX6 ARPC1B ARPC4 ARPC5 ARPC5L ARPP19 ARSA ARSF ART3 ASB1 ASB7 ASCC1 ASCC2 ASF1B ASGR1 ASIC1 ASIC2 ASIC3 ASRGL1 ATF1 ATF4 ATF6B ATF7IP ATF7IP2 ATMIN ATOSB ATOX1 ATP13A2 ATP13A3 ATP1B1 ATP1B3 ATP2C1 ATP5F1A ATP5F1B ATP5F1D ATP5MG ATP5PB ATP5PF ATP6AP1 ATP6V0B ATP6V0D1 ATP6V0E1 ATP6V0E2 ATP6V1D ATP6V1G1 ATP7A ATP7B ATP8A2 ATRAID ATXN7 AUNIP AURKA AURKB AVPR1A B2M B3GALT2 B3GAT1 B3GAT3 B4GAT1 BABAM1 BACE2 BAG4 BAIAP3 BAZ1A BBC3 BBIP1 BBOF1 BCL2L1 BCL2L11 BCLAF1 BCS1L BDH2 BDNF BEAN1 BEGAIN BEND5 BID BIRC5 BLM BLTP3B BMAL2 BMP5 BNIP3L BOP1 BRAP BRCA1 BRCA2 BRCC3 BRD8 BRINP1 BRPF1 BRWD1 BSDC1 BSPRY BTBD1 BTBD2 BTD BTN2A1 BUB1 BUB1B BUB3 BZW1 C11orf21 C17orf75 C1QBP C1QL1 C1orf159 C1orf50 C21orf91 C2CD3 C2CD5 C2orf72 C4BPA C4BPB C5orf22 CA12 CA8 CABIN1 CACNA1C CACNA2D2 CACNG3 CADM3 CALCOCO1 CALD1 CALM3 CALR CALU CAMK1D CAMK1G CAMK2A CAMKK2 CAMKV CAMSAP2 CAND1 CANT1 CANX CAP1 CAPN10 CAPN2 CAPN6 CAPNS1 CAPRIN1 CAPZA1 CAPZA2 CARD14 CARS1 CASC3 CASP3 CASP5 CASP9 CASQ1 CASS4 CAV1 CBFA2T2 CBLC CBR1 CBR4 CBX3 CBX5 CBX6 CCDC186 CCDC28A CCDC28B CCDC51 CCDC6 CCL13 CCN2 CCNB1IP1 CCNB2 CCND1 CCND3 CCNF CCNI CCNL2 CCP110 CCRL2 CCT4 CCT5 CCT6A CCT6B CCT7 CCT8 CD164 CD1E CD22 CD2BP2 CD300C CD320 CD3G CD47 CD52 CD58 CD63 CD82 CD8A CD9 CD93 CDA CDC14A CDC20 CDC23 CDC25B CDC37L1 CDC42 CDC45 CDCA3 CDCA4 CDCP1 CDH13 CDH19 CDH2 CDH22 CDH9 CDK1 CDK2 CDK2AP1 CDK3 CDK7 CDKL1 CDKN1A CDKN1C CDKN3 CDON CDR2 CENPF CENPQ CEP162 CEP250 CEP295 CEP63 CEP76 CEP83 CEPT1 CES2 CETN3 CFAP44 CFAP74 CFB CFI CGGBP1 CHAF1B CHD3 CHD5 CHEK2 CHGA CHI3L1 CHMP2B CHMP4A CHMP7 CHPT1 CHRDL1 CHSY1 CIAPIN1 CIB2 CISD1 CKS1B CLASRP CLBA1 CLCC1 CLDN11 CLDN3 CLDN5 CLDN7 CLEC1A CLIC4 CLIC5 CLIP2 CLK3 CLK4 CLPP CLSTN1 CLTA CLU CMC2 CMKLR1 CMTM6 CNBP CNDP2 CNIH1 CNNM2 CNOT1 CNOT7 CNP CNPY3 CNTN2 COASY COG4 COG7 COIL COL15A1 COL1A2 COL4A3 COL4A5 COL4A6 COL6A1 COL9A2 COLGALT1 COMMD4 COMMD8 COPB1 COPS2 COPS3 COPS4 COPZ1 COQ10B COQ2 COQ4 CORO1B CORO1C COTL1 COX15 COX5B COX7A2 COX7B CP CPA3 CPE CPLANE1 CPLX2 CPNE1 CPNE3 CPSF6 CPTP CRB1 CREBBP CREG1 CREM CRHR1 CRISPLD2 CRTAP CRYM CRYZ CRYZL1 CSE1L CSF2RB CSF3R CSK CSNK1E CSNK2B CSRNP2 CSRP1 CSTB CSTF1 CSTF2T CTAGE9 CTBP1 CTNNA1 CTNNBL1 CTNND1 CTPS1 CTSK CTSL CTSS CX3CR1 CXXC4 CYB561 CYB561D2 CYB5R4 CYBA CYC1 CYCS CYP19A1 CYP20A1 CYP2D6 CYP2E1 CYP2J2 CYP3A4 CYP4B1 CYP4F11 CYRIA DAAM2 DACT1 DAG1 DAGLA DAPK1 DARS1 DARS2 DAZAP1 DBF4 DBI DBP DCAF1 DCAF16 DCAF17 DCK DCLK2 DCLRE1A DCN DCTN4 DCUN1D2 DCXR DDB2 DDRGK1 DDX24 DDX25 DDX3Y DDX46 DDX5 DDX52 DENND1B DENND2A DENND4B DENR DEPDC5 DERA DEXI DGKG DGKQ DGLUCY DHODH DHX29 DHX34 DIAPH1 DIMT1 DIPK1A DIPK2B DKK1 DLAT DLGAP5 DLX5 DMAC2 DMTN DMXL1 DNAAF2 DNAH17 DNAH7 DNAJA1 DNAJA3 DNAJB1 DNAJB4 DNAJB6 DNAJB9 DNAJC17 DNAJC2 DNAJC28 DNALI1 DNM2 DNMT1 DNMT3B DOCK1 DOCK3 DOK4 DOLK DONSON DPEP1 DPF1 DPP6 DPYSL2 DPYSL3 DRAP1 DRC11 DRG1 DRG2 DSN1 DTL DTNB DTYMK DUOX2 DUS4L DUSP11 DUSP7 DUSP8 DUT DVL1 DXO DYM DYNC1H1 DYNLL1 DYNLT1 EAPP EBAG9 EBP ECH1 ECHDC1 ECI2 ECSIT EDEM1 EDF1 EDNRA EED EEF1A1 EEF1AKMT3 EEF1D EEF2 EFCC1 EFHC1 EFNA4 EFS EGLN1 EGR4 EHBP1L1 EHD2 EHD3 EIF1 EIF2B3 EIF2B5 EIF2S1 EIF2S2 EIF3B EIF3F EIF3I EIF4A1 EIF5 EIF5A ELAC2 ELK1 ELMO2 ELMO3 ELOB ELOVL1 ELOVL2 ELP1 EMC6 EMC7 EML1 EMP2 EMSY EN1 ENDOG ENDOU ENG ENO1 ENOSF1 ENTREP2 ENTREP3 EPAS1 EPB41L4A EPHA5 EPHB4 EPRS1 EPS15 ERAL1 ERBB2 ERBB4 ERCC6L ERF ERH ERI3 ERICH1 ERMAP ERN1 ERO1A ERP29 ERP44 ESD ESPL1 ESR2 ESRP2 ETFB ETS1 ETV3 ETV7 EXD2 EXO1 EXOC5 EXOC7 EXOG EXOSC2 EZH1 EZH2 EZR F13A1 F3 FABP7 FADS3 FAM111A FAM216A FAM234B FAM32A FAM3A FANCC FANCI FANCL FAS FASTKD3 FASTKD4 FASTKD5 FAT1 FAU FBN2 FBXL2 FBXL5 FBXO21 FBXO42 FBXO46 FBXO7 FBXO9 FCGR2B FDFT1 FEN1 FEZ2 FFAR3 FGF5 FGF9 FGL2 FH FHOD1 FIBP FICD FILIP1L FKBP10 FKBP3 FKBP4 FKTN FLNB FLOT2 FNBP4 FOLR2 FOXA2 FOXD2 FOXF2 FOXM1 FOXN1 FOXO3 FOXP3 FPGT FPR3 FSCN1 FSD1 FSTL1 FTL FTSJ1 FUS FUT6 FUT8 FXR2 FXYD5 FXYD6 FZD3 FZD4 FZD5 G0S2 G3BP1 G3BP2 G6PD GAB1 GAB2 GABBR2 GABPB1 GABRA2 GABRA4 GABRD GABRG2 GAD2 GADD45G GADD45GIP1 GAGE1 GALE GALNT1 GALNT12 GAMT GAPVD1 GAS2 GAS6 GATA6 GATAD1 GBX2 GCH1 GCLM GCNT1 GDAP1L1 GDE1 GDF15 GDI1 GDI2 GDPD3 GET3 GFPT1 GFPT2 GGCT GGCX GID4 GIGYF2 GIMAP6 GINS1 GINS4 GIPC1 GIT1 GJA1 GJA5 GLA GLB1L2 GLI1 GLRX2 GLRX3 GLRX5 GLS GLT8D2 GLTP GLUD2 GMEB1 GMFB GMPR2 GNA12 GNAL GNAS GNAZ GNB1 GNG12 GNG13 GNG5 GNLY GNPAT GNPDA1 GNRH1 GNS GOLGA2 GOLGA3 GOLGA7 GOLGA8A GOLT1B GOSR1 GPALPP1 GPATCH2L GPBP1L1 GPD1L GPI GPLD1 GPM6B GPN3 GPR132 GPR162 GPR87 GPSM2 GPX1 GRAMD1B GRAP2 GRB10 GRIA1 GRK3 GRM1 GRN GRPEL1 GRSF1 GSDMD GSPT1 GSS GSTA3 GSTP1 GTF2A2 GTF2E2 GTF2F2 GTF2H4 GTF2H5 GTF2IRD1 GTF3A GTF3C1 GTF3C4 GTPBP1 GTPBP2 GTPBP4 GTPBP8 GUCY1A1 GYG1 GYS2 H2AC6 H2AX H2BC21 HADHB HAPLN2 HARS2 HAS2 HAT1 HAUS4 HAUS6 HAX1 HBP1 HCCS HDAC1 HDAC2 HDDC2 HDGF HEATR1 HEATR3 HERC4 HES2 HGH1 HGS HIC1 HIF1A HIF3A HIGD1A HIGD2A HIVEP2 HJURP HLA-B HLA-DPA1 HLTF HMG20A HMG20B HMGN2 HMGN5 HMGXB4 HMMR HMOX1 HNRNPA2B1 HNRNPK HNRNPM HOXA1 HOXA10 HOXA5 HOXA6 HOXC11 HOXD3 HOXD9 HPRT1 HPS1 HPS5 HRAS HSBP1 HSD17B11 HSD17B3 HSD17B4 HSD17B6 HSD17B7 HSF4 HSP90AA1 HSPA13 HSPA5 HSPB1 HSPB6 HSPBP1 HSPD1 HSPE1 HSPH1 HTATSF1 HTR2B HYAL4 IARS1 ICA1 ICAM3 ICE1 IDH3A IFNAR1 IFNGR2 IFRD2 IFT140 IFT57 IFT70A IGBP1 IGF1 IGFBP4 IGSF3 IKZF3 IKZF5 IL10RA IL18R1 IL1B IL1R1 IL1RAPL1 IL36R IL6ST IL7 IL7R ILF3 ILK ILKAP IMPA1 IMPDH2 INA ING3 ING4 INKA2 INPP5E INSIG1 INTS15 INTS5 INTS7 IP6K1 IPO13 IPO7 IQGAP1 IRAK3 IRF2 IRF8 IRS2 IRX4 ISYNA1 ITGA1 ITGA2 ITGAM ITGB5 ITGBL1 ITPKA ITPR3 ITPRID2 JADE2 JAK3 JHY JMJD6 JPH2 JUP KALRN KANK2 KAT6A KAT7 KATNA1 KCNAB1 KCNAB2 KCNB1 KCNC1 KCND3 KCNH6 KCNJ2 KCNJ8 KCNMB3 KCNV1 KCTD15 KCTD17 KCTD5 KDELR2 KDM4C KDM8 KDR KEAP1 KERA KHDC4 KHDRBS1 KHNYN KIAA0319 KIF11 KIF13B KIF14 KIF15 KIF20A KIF23 KIF2C KIF3C KIFC1 KIRREL1 KLF11 KLF13 KLF2 KLHDC2 KLHDC8A KLRB1 KLRD1 KNL1 KPNA1 KPNA2 KPNA5 KPNB1 KPTN KRT10 KRT19 KRT31 KRT32 KRT75 KRT9 KTN1 KXD1 LATS1 LAX1 LBR LCOR LDAF1 LDB2 LDHA LDLRAP1 LEPR LFNG LGI1 LGMN LIMCH1 LIMD2 LIMS2 LIN37 LIN7B LIPA LMAN1 LMNB1 LMNB2 LMO1 LMOD1 LNPEP LONRF3 LOXL1 LPAR3 LPAR6 LPP LRCH4 LRIF1 LRIG1 LRP10 LRP2BP LRP8 LRRC47 LRRC49 LRRC59 LRRTM4 LSM12 LSM14A LSM2 LSM4 LSM5 LSM7 LSM8 LTB4R LUC7L LUC7L3 LY6G6C LYPD3 LYPLA1 LYRM4 MAB21L1 MACIR MACROD1 MAD2L1 MADCAM1 MAFB MAG MAGED1 MAGEL2 MAN1A1 MAOA MAP3K2 MAP4K2 MAP4K5 MAPK1 MAPK11 MAPK8IP2 MAPKAP1 MAPKBP1 MAPRE3 MARCKSL1 MARF1 MARK1 MARK4 MAST1 MAST3 MAU2 MBTD1 MBTPS1 MCF2L MCM5 MCM6 MCMBP MCTP1 MCTS1 MDM2 MDN1 MEA1 MED24 MED25 MED4 MED6 MED9 MEGF6 MEIS1 MEST MET METTL17 METTL2B METTL9 MFAP1 MFAP4 MFF MGAT2 MGAT4C MIA2 MIA3 MICAL3 MIF MIS12 MIS18A MIS18BP1 MKNK1 MKRN1 MKS1 MLEC MLH3 MLYCD MMD MMP27 MMP28 MMP9 MMRN2 MNX1 MOAP1 MOBP MOCOS MOCS1 MOCS3 MORC4 MORF4L1 MORF4L2 MOXD1 MPHOSPH8 MPHOSPH9 MPST MPZL1 MPZL2 MRM2 MRPL11 MRPL12 MRPL15 MRPL17 MRPL20 MRPL23 MRPL24 MRPL39 MRPL42 MRPL46 MRPL49 MRPS11 MRPS16 MRPS2 MRPS27 MRPS30 MRPS33 MRPS35 MRPS7 MSANTD2 MSH2 MSH6 MSL1 MSN MSRB1 MSRB2 MT2A MTCL1 MTERF3 MTHFD1 MTHFD2 MTMR4 MTPAP MTREX MTRF1 MTSS2 MUC1 MUC5B MVD MYBPC1 MYC MYCBP MYCBP2 MYCT1 MYDGF MYH11 MYH14 MYL12A MYO15B MYOZ1 MYOZ3 NAA50 NAALAD2 NABP2 NACC2 NADSYN1 NAGA NAGPA NAP1L1 NARF NAT9 NAV2 NCAM2 NCAPD2 NCAPG NCAPH2 NCBP1 NCBP2 NCKAP1L NCOR2 NCR3 NDNF NDOR1 NDUFA1 NDUFA3 NDUFA6 NDUFA9 NDUFAB1 NDUFAF3 NDUFAF4 NDUFB1 NDUFB11 NDUFB2 NDUFB8 NECTIN2 NECTIN3 NEK11 NEMF NENF NET1 NEURL1 NEUROD2 NFKB2 NFKBIA NFS1 NGRN NHERF1 NHLH2 NHP2 NID2 NIN NIPA2 NIPBL NIPSNAP3B NISCH NIT1 NLE1 NLGN4Y NLRP1 NLRP2 NME4 NME7 NMT1 NNMT NOAZFP NOC3L NOL3 NOLC1 NONO NOP14 NOP56 NOSIP NOVA2 NPDC1 NPM1 NPM3 NPRL3 NPY NR0B2 NR2F1 NR3C2 NR6A1 NRAS NRBF2 NRF1 NRIP1 NRIP2 NSL1 NSMF NSUN5 NT5DC2 NUCKS1 NUDCD3 NUDT15 NUDT4 NUP107 NUP188 NUP214 NUP37 NUP50 NUP54 NUP62 NUP85 NUP98 NUSAP1 NXF3 NXPH4 OBSL1 ODR4 OFD1 OGDH OGFRL1 OGG1 OPA3 OR12D3 ORAI2 ORC1 ORC3 ORC4 ORC5 ORC6 ORMDL2 OSBPL10 OSMR OTUD4 OTULINL OVOL1 OXSM P2RX1 P2RX4 P2RY10 P3H2 P3H4 PAAF1 PACSIN2 PAFAH1B3 PAICS PAK4 PALS1 PAM16 PANX1 PAPOLA PAPSS2 PAQR4 PARG PARP1 PARP11 PARP2 PATZ1 PBX3 PCBD1 PCCB PCDH17 PCDH7 PCDHA9 PCDHGC3 PCGF1 PCK1 PCLAF PCM1 PCMT1 PCNX2 PCNX4 PCYOX1L PCYT1B PDCD11 PDCD1LG2 PDCD5 PDE1B PDE5A PDE9A PDGFD PDHX PDIA2 PDIA4 PDP1 PDPN PDS5A PDSS1 PDXDC1 PDYN PDZD7 PEBP1 PEF1 PEG10 PELI2 PEX11B PEX14 PFDN2 PFDN4 PFKFB3 PFKP PFN1 PGAM1 PGAP2 PGGT1B PGM3 PGM5 PGPEP1 PGRMC1 PHACTR1 PHB1 PHC2 PHF1 PHF20 PHF24 PHF7 PHLDA1 PHYHIP PIGF PIGH PIGK PIGN PIK3C2B PIK3R1 PIP4K2B PIP5K1A PISD PITPNA PITPNM1 PITRM1 PKM PKMYT1 PKP2 PKP4 PLA2G15 PLA2G4A PLA2G6 PLA2R1 PLAC8 PLD2 PLEC PLEKHA1 PLEKHA2 PLEKHM2 PLIN3 PLK1 PLOD3 PLSCR4 PLVAP PLXNA2 PLXNA3 PLXND1 PNMA2 PNMT PNOC PNP PNPO PNRC1 PODXL2 POF1B POFUT1 POGK POLA1 POLA2 POLD1 POLD2 POLDIP2 POLDIP3 POLG2 POLR1C POLR1D POLR1E POLR2B POLR2D POLR2H POLR2I POLR2L POLR3C POLR3D POT1 POU2F2 PPARA PPARG PPARGC1A PPAT PPFIA4 PPIA PPIE PPIH PPIL2 PPM1E PPM1H PPOX PPP1CA PPP1CB PPP1CC PPP1R12B PPP1R14B PPP1R16B PPP1R1A PPP1R2 PPP1R37 PPP2R2A PPP2R3A PPP2R3C PPP2R5A PPP2R5E PPP3CB PPP4R1 PPP4R2 PRCP PRDM1 PRDM5 PRDX3 PRELP PRICKLE3 PRIM1 PRIM2 PRKACA PRKD2 PRKD3 PRKDC PRKRA PRMT5 PROZ PRPF19 PRPF39 PRPF4 PRPF40A PRR15L PRR36 PRR7 PRRC2A PRUNE1 PRUNE2 PRX PSIP1 PSMA3 PSMA4 PSMA6 PSMA7 PSMB3 PSMB5 PSMB7 PSMC2 PSMC3 PSMC5 PSMD14 PSMD4 PSMD7 PSME3 PSMF1 PSMG1 PSRC1 PTBP1 PTBP2 PTGER2 PTGER4 PTGES3 PTK2 PTK2B PTMA PTOV1 PTP4A2 PTPN1 PTPN14 PTPN2 PTPN22 PTPRB PTPRF PTPRH PTPRK PTS PTTG1 PUF60 PVR PWP1 PXDN PXMP2 PXMP4 PXN PYCARD QDPR QSOX1 QTRT1 QTRT2 RAB11A RAB14 RAB1A RAB1B RAB21 RAB29 RAB33A RAB38 RAB3B RAB3D RAB5A RAB5B RAB5IF RABAC1 RABEP1 RABEPK RABGAP1 RACGAP1 RAD1 RAD21 RAD51AP1 RAD52 RAD54L2 RAD9A RAE1 RALB RALGAPB RALGDS RALY RALYL RAN RANBP1 RAP1A RAPGEF3 RAPGEF4 RAPSN RARRES1 RARRES2 RASA1 RASA2 RASGRP2 RASL12 RASSF1 RB1CC1 RBBP4 RBBP7 RBFA RBM19 RBM22 RBM23 RBM25 RBM26 RBM28 RBM41 RBP4 RCAN1 RCC1L RCHY1 RDH11 RDX RECQL4 REEP5 RETREG1 RETREG3 RFC2 RFC3 RFC5 RFK RFPL2 RFX3 RFX5 RFXANK RGCC RGP1 RGS11 RGS12 RGS14 RGS5 RGS7 RHBDL1 RHEB RHOA RHOB RHOBTB1 RHOD RHOF RIMS2 RIPK1 RLN2 RMDN3 RNASE1 RNASEH2A RNF125 RNF13 RNF34 RNF39 RNF4 RNF41 RNF5 RNH1 RNMT RNPEP RNPS1 ROR2 RPA3 RPE RPIA RPL12 RPL13A RPL15 RPL23A RPL24 RPL26L1 RPL27 RPL27A RPL30 RPL31 RPL32 RPL34 RPL35A RPL36 RPL36AL RPL37A RPL38 RPL4 RPL41 RPL5 RPLP0 RPLP1 RPN2 RPP30 RPP38 RPP40 RPS12 RPS13 RPS14 RPS15A RPS21 RPS23 RPS24 RPS25 RPS27 RPS27L RPS29 RPS3 RPS3A RPS4X RPS4Y1 RPS6KA1 RPS6KA4 RPS6KA6 RPS8 RPS9 RRAGA RRAGD RREB1 RRM1 RRP1B RRP8 RSRC1 RTCB RTN2 RTN3 RTRAF RUFY1 RUNDC3B RUNX1 RUNX2 RUVBL2 RWDD2B RXRG RYK RYR2 S100A10 S100A12 S100A4 S100A6 S1PR5 SAC3D1 SACM1L SACS SAE1 SALL2 SAMM50 SARDH SCAF11 SCAF8 SCAMP2 SCAND1 SCAPER SCARB1 SCD SCML1 SCN4A SCN8A SCNM1 SCNN1D SCP2 SCRG1 SCYL2 SDC3 SDHA SDHB SEC13 SEC23B SEC23IP SEC24A SEC24D SEC61A1 SEC61B SEH1L SELENOW SEMA3G SEMA4D SEMA6C SENP6 SENP7 SEPHS1 SERF2 SERPINA7 SERPINB4 SERPINB6 SERPINE1 SERPINE2 SERPINH1 SET SETD1B SF3A1 SF3A3 SF3B1 SF3B2 SF3B3 SF3B5 SFMBT1 SFPQ SGCA SGCB SGPL1 SH2B3 SH3BGRL3 SH3BP1 SH3GL3 SHB SHFL SHISAL1 SHMT2 SHOC2 SHQ1 SIDT1 SIGMAR1 SIM1 SIRT2 SIRT5 SIVA1 SIX1 SIX2 SKIC2 SKIC3 SKP1 SKP2 SLA SLAMF1 SLAMF8 SLC11A2 SLC14A2 SLC15A3 SLC1A1 SLC20A1 SLC25A10 SLC25A12 SLC25A15 SLC25A22 SLC25A3 SLC25A37 SLC25A44 SLC27A5 SLC27A6 SLC28A3 SLC2A11 SLC2A5 SLC2A6 SLC2A8 SLC2A9 SLC30A5 SLC35B1 SLC35C1 SLC35E2B SLC35G2 SLC38A1 SLC38A10 SLC38A7 SLC39A4 SLC39A6 SLC3A2 SLC41A3 SLC49A3 SLC4A1AP SLC4A3 SLC4A8 SLC52A2 SLC5A1 SLC6A8 SLC6A9 SLC7A10 SLC7A4 SLC7A5 SLC7A7 SLC8A2 SLC9A1 SLC9A7 SLC9D1 SLFN12 SLIT1 SLIT3 SLITRK3 SLK SMAD2 SMARCA2 SMARCC1 SMC4 SMCHD1 SMG5 SMG6 SMIM7 SMS SMYD5 SNAI1 SNAP29 SNAPC1 SNAPC4 SNRNP25 SNRNP40 SNRPB2 SNRPD1 SNRPD2 SNRPF SNRPG SNW1 SNX1 SNX16 SNX17 SNX24 SNX27 SNX7 SOD3 SORBS2 SOS1 SOS2 SOSTDC1 SOX5 SP1 SP4 SPAG5 SPARC SPATA7 SPC25 SPCS1 SPDEF SPDL1 SPEG SPG21 SPHK2 SPOCK1 SPOCK3 SPOP SPR SPRED2 SPRR1A SPSB1 SPTSSA SQSTM1 SRD5A1 SREK1IP1 SRGAP3 SRM SRP54 SRP72 SRP9 SRPK3 SRPRA SRPRB SRPX2 SRR SRRT SRSF3 SRSF7 SSNA1 SSR1 SSRP1 ST8SIA3 ST8SIA4 ST8SIA5 STAC STAG3 STAMBP STAP2 STEEP1 STIL STIP1 STK17A STK24 STK25 STMN4 STOML2 STT3A STUB1 STUM STX3 STX6 STX8 STXBP5L STXBP6 SUCLG1 SUCO SULT1A1 SUN2 SUPT20H SUPT3H SUPT4H1 SUSD5 SUV39H1 SUV39H2 SUZ12 SYMPK SYNCRIP SYNRG SYP SYT13 TAC1 TACC3 TADA3 TAF10 TAF11 TAF1C TAL1 TAP1 TARDBP TARS1 TASOR TATDN2 TBC1D13 TBC1D16 TBC1D5 TBC1D8B TBCA TBCB TBKBP1 TBL1X TBL2 TBP TBX3 TBXAS1 TCAF1 TCEA1 TCEA2 TCERG1 TCF15 TCF7L2 TCIM TCIRG1 TCOF1 TCP1 TCTN3 TDP1 TDRKH TECR TEF TEFM TEKT2 TENM3 TENT4A TENT5A TEP1 TERF2IP TERT TESC TESK1 TET3 TEX10 TEX261 TEX264 TFAP2A TFB1M TFB2M TFDP1 TFEB TFF3 TFPI TFR2 TGFB1 TGFB2 TGFB3 THAP11 THAP12 THBS3 THEMIS2 THOC2 THOC5 THOC7 THTPA TIA1 TIE1 TIMM13 TIMM50 TIMM8B TIMM9 TIMP1 TIMP4 TINF2 TIPIN TJP1 TJP2 TK1 TK2 TLCD3A TLE1 TLE3 TLE5 TLK2 TLN1 TLN2 TM2D1 TM2D3 TM4SF5 TM9SF2 TMCC1 TMCC2 TMCO1 TMED2 TMED3 TMEFF1 TMEM106C TMEM11 TMEM132A TMEM135 TMEM140 TMEM147 TMEM14B TMEM151B TMEM158 TMEM161A TMEM177 TMEM184B TMEM38B TMEM40 TMEM50A TMEM59 TMEM80 TMEM97 TMX1 TMX2 TNF TNFAIP2 TNFAIP8 TNFRSF11A TNFRSF21 TNFRSF4 TNFSF13 TNIP1 TNIP2 TNNI3K TNPO1 TNRC6B TNS2 TOMM20 TOMM22 TOMM34 TOMM70 TOP2A TOR1AIP1 TP53 TP53I11 TP73 TPBG TPD52L1 TPD52L2 TPO TPST2 TPX2 TRA2A TRA2B TRAF6 TRAK1 TRAM2 TRANK1 TRAPPC10 TRAPPC2L TRAPPC3 TRAT1 TREM2 TREX2 TRIAP1 TRIB1 TRIB3 TRIM13 TRIM15 TRIM24 TRIM28 TRIM3 TRIM32 TRIM45 TRIM46 TRIM62 TRIO TRIP11 TRIP12 TRMT1 TRMT11 TRMT13 TRMT61A TRNAU1AP TRPC6 TRPM1 TSC22D2 TSC22D4 TSGA10 TSKS TSLIG3A TSPAN4 TSPAN7 TSPYL1 TSR3 TTC1 TTC12 TTC23 TTC3 TTC39A TTF1 TTI1 TTLL4 TUBB TUBB2B TUBB6 TUBGCP2 TUFM TUFT1 TWF2 TWIST1 TXN TXNDC9 TXNL4A TYMS TYRO3 U2AF1 UBE2C UBE2D2 UBE2E1 UBE2G1 UBE2L6 UBE2M UBE2V2 UBE2W UBE2Z UBE3C UBL5 UBN1 UBOX5 UBR4 UBXN1 UBXN4 UFC1 UFL1 UGCG UPF1 UPK1A UQCR10 UQCRFS1 UQCRQ UROS USO1 USP1 USP13 USP15 USP22 USP25 USP27X USP33 USP36 USP39 USP46 USP48 USP49 USP7 USP8 UTP11 UTP25 UXS1 VAMP8 VAPA VASH1 VASP VCPKMT VDAC1 VDAC2 VEGFD VEZF1 VKORC1 VPS11 VPS13A VPS13D VPS28 VPS35 VPS35L VPS41 VRK1 VRK2 VWA1 WAPL WASF1 WASF2 WASHC4 WDR13 WDR18 WDR33 WDR37 WDR45B WDR48 WDR6 WDR7 WDR91 WDTC1 WFDC1 WFDC2 WNK1 WNT5B WNT6 WNT7A WT1 WWTR1 XCL1 XPO1 XPO6 XRCC5 XYLT2 YIF1A YIPF3 YIPF4 YJU2 YKT6 YLPM1 YME1L1 YRDC YTHDF2 ZBTB16 ZBTB17 ZBTB6 ZC3H11A ZC3H12A ZC3H14 ZC3H7A ZC3H7B ZCCHC8 ZDHHC18 ZDHHC24 ZDHHC4 ZDHHC6 ZER1 ZFHX3 ZFP2 ZFP37 ZFP69B ZFR ZHX2 ZKSCAN3 ZMIZ1 ZMYM2 ZNF135 ZNF136 ZNF142 ZNF146 ZNF148 ZNF165 ZNF180 ZNF195 ZNF197 ZNF219 ZNF222 ZNF225 ZNF226 ZNF250 ZNF253 ZNF254 ZNF263 ZNF268 ZNF280B ZNF280D ZNF324 ZNF331 ZNF337 ZNF34 ZNF385D ZNF440 ZNF442 ZNF500 ZNF506 ZNF550 ZNF571 ZNF580 ZNF586 ZNF654 ZNF669 ZNF672 ZNF74 ZNF771 ZNF821 ZNF83 ZNHIT3 ZNRD2 ZWINT
